Paper: PMC9852714
Source: Rummagene, which extracts columns of genes from supplementary tables. Genes are given as human symbols even where the study used another organism, and not in the table's order.

Column: fsurg-09-1049513.nxml--Host_gene
Caption: for the prevention and treatment of mechanical stress-induced endplate cartilage degeneration (Figure 3 and **Table 1**)  CircRNAs involved in OA progression by intracellular ceRNA mechanismCCL2FBWX7MyD88—SOCS2CCND1Sox9KDM6ADNMT3AMAP3K8TNF-αHDAC4
Genes (12): ASH2L, CTNNA1, EPS15, FN1, NFIX, PDE1C, PDPN, RHOT1, RNF121, RSU1, VMA21, ZC3H7B

Column: fsurg-09-1049513.nxml--Target
Genes (7): CCL2, CCND1, DNMT3A, HDAC4, KDM6A, MAP3K8, SOCS2
